Gene lists read by software from the paper's tables and supplementary files (Rummagene). Names were converted to human gene symbols, whatever the organism studied; row order is not kept.

Genes (15): ADAR, FYCO1, IFIH1, IFNAR2, IL1A, IRF7, MAVS, NLRP1, NLRP3, SLC6A20, TLR3, TLR7, TLR8, TMPRSS2, TRAF3
Column: pone.0275988.s002.docx-0-Gene
Caption: the clinical status. Complete lists of these variants in this study are available in **S2**  Familial segregation of all risk variants in families with positive SARS-CoV-2 test.a Human GRCh37/hg19; b Minor Allele Frequency. Red: variants already reported as of risk by the COVID-19 HGI in the UCSC Genome Browser.(DOCX)  Click here for additional data file

Genes (7): IFITM3, IFNAR1, IFNAR2, IRF7, MAVS, NLRP1, TMPRSS2
Column: pone.0275988.s003.docx-0-Gene
Caption: Familial segregation of all protective variants in families with negative SARS-CoV-2 test.a Human GRCh37/hg19; b Minor Allele Frequency. Red: variants already reported as of risk by the COVID-19 HGI in the UCSC Genome Browser. Blue: variants already reported as of protection by the COVID-19 HGI in the UCSC Genome Browser.(DOCX)  Click here for additional data file

Genes (16): BIRC2, CLEC4M, CXCR6, FYCO1, IRF7, LZTFL1, MAVS, NFKB1, NLRP1, RIGI, SLC6A20, TLR3, TLR4, TLR7, TLR8, TMPRSS2
Column: pone.0275988.s004.docx-0-Gene
Caption: variants that have a MAF <1% or that are absent in the gnomAD database (**S4 Table**)  Familial segregation of all variants in families with severe COVID-19.a Human GRCh37/hg19; b Minor Allele Frequency. Red: variants already reported as of risk by the COVID-19 HGI in the UCSC Genome Browser.(DOCX)  Click here for additional data file

Genes (22): BIRC2, BIRC3, CCR9, CD209, FYCO1, IFIH1, IFNAR2, IL1B, IL6, IRF7, NEU1, NFKB1, NLRP1, NLRP3, RIGI, SLC6A20, STAT2, TLR3, TLR7, TMPRSS2, TRAF3, TRAF6
Column: pone.0275988.s005.docx-0-Gene
Caption: the clinical status. Complete lists of these variants in this study are available in S2–**S5**  All rare variants (MAF<1%) identified in subjects of our families.R: Risk variant; S: Severity variant; U: Unclassified; /: Absent. a Human GRCh37/hg19; b Minor Allele Frequency.(DOCX)  Click here for additional data file

Genes (42): ACE2, ADAR, BIRC2, BIRC3, CCR9, CD209, CD40LG, CFL1, CFL2, CLEC4M, CXCR3, CXCR6, FOXP3, FYCO1, IFIH1, IFITM3, IFNAR1, IFNAR2, IL1A, IL1B, IL6, IRF7, LZTFL1, MAVS, NEU1, NFKB1, NLRP1, NLRP3, RIGI, SLC6A20, STAT1, STAT2, TLR2, TLR3, TLR4, TLR7, TLR8, TMPRSS2, TNF, TRAF3, TRAF6, XCR1
Column: pone.0275988.s001.docx-0-Gene
Caption: were reported in association to SARS-CoV-2 infection in the host genome studies [14, 15] (**S1 Table**)  List of genes in the customized panel.(DOCX)  Click here for additional data file

Paper: PMC9560599
